Paper: PMC5386535
Gene lists read by software from the paper's tables and supplementary files (Rummagene). Names were converted to human gene symbols, whatever the organism studied; row order is not kept.

Column: cddis2017132x14.xlsx-Sheet1-Unnamed_1
Caption: Click here for additional data file
Genes (927): AAAS, ABCA1, ABCC6, ABCE1, ABLIM1, ACBD3, ACOT7, ACOT9, ACSL3, ACTR3C, ADAM10, ADAMTS1, ADAMTS10, ADAMTS17, ADD3, ADGRE2, ADGRF5, ADGRL4, ADO, ADPRH, ADRB2, AGO1, AGPAT1, AGPAT3, AHSG, AKAP7, AKIRIN1, ALAD, ALG2, ALKAL2, ALPK1, AMDHD2, AMT, ANGEL1, ANKMY1, ANKMY2, ANXA9, AP1AR, APLNR, APMAP, APPL1, ARCN1, ARF4, ARFGAP3, ARHGEF12, ARHGEF35, ARHGEF37, ARHGEF5, ARHGEF9, ARID1A, ARID5B, ARL13B, ARL5B, ARPC5L, ART5, ASAH1, ASRGL1, ASXL2, ATF4, ATF6, ATF7IP, ATG101, ATL3, ATOX1, ATP7B, ATP8A1, ATR, ATRNL1, AZI2, B2M, B3GALNT2, B4GALT1, BATF3, BCL6, BHLHE40, BICRAL, BIRC3, BMAL2, BMP4, BMS1, BNIP2, BPNT2, BPTF, BRIX1, BTBD1, BZW1, C11orf96, C14orf93, C17orf75, C1GALT1C1, C1orf162, C20orf96, C5AR1, C8orf58, CALCOCO1, CAMSAP2, CAP1, CASP4, CBFB, CCDC150, CCDC171, CCDC47, CCDC50, CCDC71L, CCN4, CCNC, CCNH, CCNI, CCNL1, CCZ1, CD300E, CD38, CD53, CD93, CDAN1, CDC123, CDC37L1, CDC42SE1, CDC50B, CDH1, CDHR3, CDKN1A, CDON, CDV3, CEBPB, CEBPD, CEBPZ, CEMIP2, CEMP1, CENPC, CEP162, CERS4, CFAP97, CHIC2, CHMP2B, CHMP4C, CHSY3, CHUK, CKMT2, CLCN4, CLCN5, CLNS1A, CLTB, CMTM6, CNDP2, CNN3, COA7, COQ10B, CPNE8, CREM, CRK, CRMP1, CROT, CRP, CRYBG3, CSGALNACT2, CSNK1A1, CSRNP1, CSRNP3, CSTB, CTAGE9, CTDSP2, CUL7, CXCL5, CYB561D2, CYCS, CYP1B1, DAP3, DARS1, DCAF11, DCAF13, DCDC1, DCP1B, DCTN6, DCUN1D3, DCUN1D5, DDI2, DDX10, DDX17, DDX18, DDX19B, DDX21, DDX24, DDX31, DDX3X, DDX5, DDX59, DEGS1, DERL1, DESI2, DET1, DHFR, DHODH, DHRS11, DHX32, DIDO1, DIMT1, DIS3, DNAH5, DNAJA2, DNAJB9, DNAJC12, DNAJC2, DNMT3A, DNMT3B, DPM1, DTX4, DUSP22, DYNLT1, EBI3, ECE2, ECPAS, EDEM1, EDEM3, EDNRB, EFNB2, EFR3A, EGFL8, EGLN1, EHD4, EHMT2, EIF2A, EIF2AK3, EIF2B2, EIF2S1, EIF2S2, EIF4A1, EIF5, ELOC, EMC6, ENO1, ENPP3, ENPP4, EOGT, EPOP, ERBIN, ESPN, ESRRG, ETF1, ETS2, ETV6, EVC, EXOC8, EXT1, EZH1, F2RL2, FAF2, FAM161B, FAM177A1, FAM241A, FAM3C, FAM89A, FAM91A1, FAXDC2, FBLN7, FBXL20, FBXL4, FBXL5, FBXO7, FBXW2, FCER1G, FGB, FGFR2, FGFR3, FGFR4, FGG, FGR, FIGN, FLOT1, FN3K, FN3KRP, FNDC4, FNIP2, FNTA, FOSL2, FOXN3, FOXRED2, FPR1, FPR2, FREM1, FRMD4A, FSTL3, FUNDC2, FUZ, FYTTD1, G0S2, G3BP1, GAB1, GADD45B, GALNT1, GALT, GAREM1, GASK1A, GCA, GCH1, GFM1, GIMAP5, GJA4, GLRX, GMFB, GNA13, GNG5, GNL2, GNL3, GNS, GOLPH3, GPAT4, GPATCH4, GPR75-ASB3, GRPEL1, GRSF1, GRWD1, GSKIP, GTF2B, GTF2H1, GTPBP4, GYG1, GZF1, H6PD, HAMP, HAUS4, HAX1, HCFC1R1, HCN3, HDAC3, HDAC9, HEATR5A, HEBP1, HELB, HEMK2, HEXIM1, HIF1A, HIGD1A, HIPK3, HIVEP2, HLA-E, HLA-G, HMGXB3, HMOX2, HNRNPF, HNRNPH2, HPX, HRH2, HSPA9, HYAL2, IARS1, ICAM1, IDE, IDH3A, IFFO1, IFITM2, IFITM3, IFNGR1, IFNGR2, IFT43, IL11RA, IL15RA, IL18R1, IL1R1, IL1R2, IL1RN, IL20, IL22RA1, IL2RA, IL33R, IL4R, IL6ST, ING4, INTS10, IPO7, IQSEC1, IRAK3, ITGA1, ITIH2, ITPKC, JAK1, JAZF1, JUNB, KANK4, KANTR, KAT7, KCNE1, KCTD14, KDSR, KHDRBS3, KIAA0040, KIF12, KIF5B, KLF9, KLHL13, KLHL15, KLHL22, KLHL5, KNL1, KPNA1, KRABD2, KRAS, KRT222, L3MBTL1, LAMTOR5, LBP, LCP1, LENG9, LILRA5, LILRB2, LIMK2, LITAF, LNX2, LONRF3, LRRC28, LRRFIP1, LSG1, LTBP1, LTV1, MACROH2A2, MAF, MAGED1, MAGED2, MAK16, MAL2, MAN2A1, MAP1LC3B, MAP3K20, MAP3K5, MAP3K8, MAP4K2, MARF1, MARS2, MAST3, MATCAP2, MBD5, MBNL2, MBTD1, MCL1, MCMBP, MED30, METTL24, MGAT5, MIER1, MKRN2, MLH3, MMGT1, MOCOS, MORF4L2, MPHOSPH9, MRPL3, MRPL32, MRPS35, MRPS5, MT1A, MT1E, MT1M, MT1X, MT2A, MTERF4, MTFR1L, MTMR6, MTRF1L, MTRR, MVB12B, MYL12A, MYL12B, MYL6B, MYORG, NAALADL2, NABP1, NAPEPLD, NAPG, NBN, NBR1, NCK1, NCMAP, NCOA7, NDFIP2, NDUFAF4, NECAP1, NEK1, NFATC2, NFIL3, NFKB1, NGLY1, NID2, NIFK, NINL, NIP7, NIPA2, NLRC4, NLRP14, NMD3, NME4, NNMT, NOAZFP, NOC3L, NOL10, NOLC1, NOP14, NOP16, NOP2, NPR2, NRBF2, NREP, NSUN2, NUDCD1, NUMA1, NUP210, NUP35, NXT1, NYNRIN, OBSCN, ODC1, OGFOD1, ORM1, OSGEP, OSGIN2, OSMR, PAK1IP1, PALMD, PANX1, PAQR7, PARD3B, PATZ1, PBX1, PBX2, PBXIP1, PCMTD2, PDCD2, PDCD5, PDE11A, PDE12, PDE7B, PDZD8, PDZK1, PELI1, PGBD1, PGCKA1, PGK1, PHACTR2, PID1, PIGF, PIGM, PIK3C2A, PIM3, PITRM1, PIWIL2, PLAG1, PLPP6, PLRG1, PLSCR1, PMM2, PNO1, PNPLA8, PNPT1, PNRC1, POFUT3, POGK, POGZ, POLR1C, PPA1, PPP1R15B, PPP1R21, PPP1R3E, PPP4R4, PREB, PRELID3B, PRKAA1, PRLR, PRNP, PRR13, PRRG1, PRXL2C, PTPN1, PTPN2, PTPRG, PTPRS, PTRH2, PUM3, PUS7, PVR, PWP2, QTRT2, RAB12, RAB18, RAB1A, RAB20, RAB21, RAB27A, RAB5A, RAB6A, RABGGTB, RAP1B, RARS1, RBM7, RBMXL1, RCN1, RCOR3, RECQL5, RELL1, RER1, RERE, RETREG3, RFC5, RFFL, RFX7, RGL2, RHOQ, RIOX2, RLIM, RNASEH1, RNF26, RNMT, RP2, RPF1, RPF2, RPL22L1, RPRD1B, RPRD2, RPUSD3, RRP15, RRP9, RSL1D1, RSL24D1, RSPH10B, RTTN, RUFY3, RWDD4, S1PR1, SAA1, SALL2, SAMD8, SAMSN1, SAXO6, SBDS, SBNO2, SCAI, SCN8A, SCRN2, SDAD1, SDC4, SEC22B, SEC23B, SEH1L, SELENOK, SELENOS, SEMA4B, SEMA4C, SEMA4G, SEMA5B, SERINC3, SERP1, SERPINA10, SERPINA3, SERPINA5, SERPINB1, SERPINB8, SERTAD1, SESN3, SETD3, SETX, SGK1, SGMS2, SGPP1, SH3BP4, SH3GLB1, SHC1, SKIDA1, SKP2, SLA, SLC12A6, SLC16A7, SLC18A2, SLC1A3, SLC22A25, SLC25A28, SLC25A32, SLC29A1, SLC2A4RG, SLC2A9, SLC30A10, SLC30A5, SLC30A7, SLC35E2B, SLC38A1, SLC38A3, SLC39A11, SLC39A14, SLC39A5, SLC40A1, SLC45A3, SLC49A4, SLC4A7, SLC5A9, SLC71A1, SLC7A2, SLCO4A1, SLITRK3, SMAD1, SMAD5, SMARCC2, SMIM12, SMIM15, SMLR1, SMO, SNX9, SOAT1, SOCS1, SOCS2, SOCS3, SOCS4, SOD2, SOX12, SPATA6L, SPEF2, SPSB1, SQOR, SRFBP1, SRGN, SRP54, SS18, ST6GALNAC3, ST8SIA3, STAB2, STAT3, STEAP1, STEAP1B, STEAP4, STK17A, STK3, STOM, STX11, STX12, SUFU, SULT1E1, SYNE3, SYNRG, SYPL1, SYS1, SYTL3, TAB3, TAF13, TAF1D, TANC1, TAP1, TARS1, TASOR2, TBC1D13, TBC1D15, TBC1D2B, TBC1D30, TBCD, TBK1, TCAF2, TCEAL1, TEKT1, TESK2, TET1, TFAM, TFG, TFPI, TGFB3, TGFBR3, TGM2, THAP8, THBD, THOC5, THRA, THYN1, TIA1, TIFA, TIGAR, TIPARP, TIPRL, TLCD2, TLR2, TM4SF1, TM7SF2, TMC6, TMC8, TMEM131L, TMEM141, TMEM165, TMEM171, TMEM33, TMEM41B, TMEM42, TMEM63B, TMEM70, TMEM86B, TMEM87B, TMEM8B, TMPO, TNFAIP1, TNFRSF10D, TNFRSF19, TNFRSF1A, TNFRSF1B, TNN, TNPO1, TNRC6B, TOR1A, TPST1, TRERF1, TRIM24, TRIM27, TRIM38, TRIM45, TRIR, TRMT10C, TRMT11, TRMT6, TRMT9B, TRNT1, TRPM3, TRPM4, TSC1, TSHZ2, TSN, TTC5, TUSC1, TWF1, TXLNG, TXNDC5, TYSND1, UAP1, UBA6, UBE2D1, UBE2D3, UBE2E1, UBE2E3, UBE2J1, UBE2L3, UBE2W, UBXN4, UCHL3, UFD1, UFM1, UGGT2, UPP1, URGCP, USP16, USP38, USP43, USP51, UTP15, UTP25, UTP3, UTP4, VAPA, VCPIP1, VDAC1, VMP1, VPS26B, VPS37A, VSNL1, WARS1, WBP1L, WDR3, WDR36, WDR43, WDR45B, WDTC1, WNT3, WTAP, WWC1, XBP1, XPOT, XRN2, YAP1, YARS1, YES1, YIPF1, YME1L1, YPEL3, YRDC, YTHDF1, YTHDF2, ZBED8, ZBTB21, ZBTB4, ZC3H13, ZC3H15, ZDBF2, ZDHHC9, ZER1, ZFAND1, ZFP14, ZFP62, ZFYVE21, ZKSCAN3, ZKSCAN4, ZMYM3, ZNF121, ZNF135, ZNF138, ZNF17, ZNF217, ZNF221, ZNF233, ZNF33B, ZNF385B, ZNF404, ZNF410, ZNF418, ZNF429, ZNF445, ZNF460, ZNF521, ZNF572, ZNF606, ZNF622, ZNF623, ZNF639, ZNF654, ZNF671, ZNF70, ZNF726, ZNF772, ZNF780B, ZNF846, ZNF875, ZNF878, ZNG1A, ZNG1B, ZNG1E, ZNG1F, ZSCAN30, ZSWIM1, ZXDB
